Source: Rummagene, which extracts columns of genes from supplementary tables. Genes are given as human symbols even where the study used another organism, and not in the table's order.

Genes (5): PRPS1, PMP22, MPZ, GJB1, AIFM1
Column: v1.xml-Table_2-GeneMutation

Paper: PMC13248747
